Paper: PMC6479050 (part 2 of 2)
Gene lists read by software from the paper's tables and supplementary files (Rummagene). Names were converted to human gene symbols, whatever the organism studied; row order is not kept.

Column: 41467_2019_9891_MOESM4_ESM.xls-ES2-Gene_Symbol
Caption: this study have been deposited in the Gene Expression Omnibus (GEO) under accession code GSE1**2**  Source Data
Genes (491): AARSD1 ABT1 ACIN1 ACTA2 ACTB ACTL6A ACTR2 AGPS AKAP17A ANXA2 AQR ARF4 ARGLU1 ARHGEF12 ARMCX4 ARPC3 ASPRV1 ATAD3A ATP5F1A ATP5F1B ATP6V1B2 BANF1 BCLAF1 BICRA BICRAL BMS1 BOP1 BRD9 BRIX1 BUB3 BUD13 BYSL C18orf63 C4A CANX CBX3 CBX5 CCN1 CCT4 CCT6A CCT8 CDC5L CDKN2A CEBPB CEBPZ CENPB CEP128 CEP250 CEP57 CEP57L1 CHAF1A CHAF1B CHLSN CHMP4B CHTOP CLK3 CMAS CMSS1 CNTRL COA6 COIL CPSF6 CRNKL1 CROCC CSNK2A1 CSNK2A2 CTH CUL7 CWC22 DAXX DCAF13 DDX10 DDX17 DDX18 DDX21 DDX24 DDX27 DDX31 DDX39A DDX39B DDX3X DDX41 DDX47 DDX49 DDX5 DDX50 DDX52 DDX54 DDX56 DEK DES DHX15 DHX9 DKC1 DNTTIP2 DYNLL1 EBNA1BP2 ECI2 EEF1A1 EEF1G EFTUD2 EHD4 EIF4A1 EIF4A3 EIF6 ELAVL1 EMG1 EML3 ENO1 EXOSC9 EZH2 EZR FARSA FARSB FBL FTSJ3 FXR1 GAPDH GAR1 GNL2 GNL3 GTPBP4 H1-0 H1-1 H1-10 H1-2 H1-5 H2AC1 H2AC4 H2AC7 H2AZ2 H2BC1 H2BC3 H3-4 H4C1 HDAC1 HDAC2 HEATR1 HMGA1 HMGB1 HNRNPA2B1 HNRNPA3 HNRNPC HNRNPCL1 HNRNPD HNRNPDL HNRNPF HNRNPH1 HNRNPH3 HNRNPK HNRNPL HNRNPM HNRNPR HNRNPU HNRNPUL1 HNRNPUL2 HP1BP3 HSD17B4 HSDL2 HSP90AB1 HSP90B1 HSPA14 HSPA1L HSPA5 HSPA9 HSPD1 IFI16 IGF2BP1 IGF2BP2 ILF2 ILF3 IMP3 IMP4 IMPDH2 ISG20L2 KHDRBS1 KNOP1 KPNA1 KPNA2 KPNA3 KRI1 KRR1 LACTB LARP7 LAS1L LLPH LOX LUC7L2 LUC7L3 LYAR MACROH2A1 MACROH2A2 MAK16 MATR3 MCM7 MDC1 MIS18A MKI67 MLF2 MMP1 MPHOSPH10 MRPL11 MRTO4 MSANTD3 MTA2 MYBBP1A MYH11 MYH9 MYL6B MYO1B NAT10 NCBP1 NCOA5 NFIA NHP2 NIFK NIP7 NKRF NLE1 NMNAT1 NOC3L NOC4L NOL10 NOL11 NOL6 NOL7 NOLC1 NOM1 NONO NOP10 NOP14 NOP16 NOP2 NOP56 NOP58 NPM1 NSD2 NT5E NUCLEOLIN NUDT21 ODF2 OIP5 P4HA1 PABPC1 PABPC4 PABPN1 PAICS PAK1IP1 PARP1 PCBP1 PCBP2 PCNT PDCD11 PES1 PFKP PHF5A PKM PNN POLR1A POLR1F POLR1G POP1 PPAN PPP1CC PRDX1 PRKDC PRMT5 PRP4K PRPF19 PRPF38A PRPF38B PRPF40A PRPF8 PRPH PSIP1 PTBP1 PUF60 PUM3 PURA PWP1 PWP2 RALY RAN RBBP4 RBM25 RBM28 RBM34 RBM39 RBM42 RBM8A RBMX RBMX2 RCL1 RFC1 RFC2 RGS6 RNPS1 RPF1 RPF2 RPL10 RPL10A RPL11 RPL12 RPL13 RPL13A RPL14 RPL15 RPL18 RPL18A RPL19 RPL21 RPL22 RPL23 RPL23A RPL24 RPL26L1 RPL27 RPL27A RPL28 RPL29 RPL3 RPL30 RPL31 RPL32 RPL34 RPL35 RPL35A RPL36 RPL37A RPL38 RPL3L RPL4 RPL5 RPL6 RPL7 RPL7A RPL7L1 RPL8 RPL9 RPLP0 RPLP1 RPLP2 RPS11 RPS13 RPS14 RPS15A RPS16 RPS18 RPS2 RPS20 RPS23 RPS24 RPS26 RPS27L RPS3 RPS3A RPS4X RPS6 RPS7 RPS8 RPS9 RPSA RRP1 RRP12 RRP15 RRP7A RRP8 RRP9 RRS1 RSL1D1 RSL24D1 RUVBL1 RUVBL2 SAFB SAFB2 SAP18 SCP2 SERPINE1 SF3A1 SF3A3 SF3B1 SF3B2 SF3B3 SF3B6 SFPQ SIN3B SLC25A3 SLC25A5 SMAD2 SMARCA2 SMARCA4 SMARCA5 SMARCC1 SMARCD1 SNRNP200 SNRPA SNRPA1 SNRPB SNRPB2 SNRPD1 SNRPD2 SNRPD3 SNRPE SNU13 SNW1 SPATS2L SPOUT1 SRBD1 SRP72 SRPK1 SRRM1 SRRM2 SRSF1 SRSF10 SRSF11 SRSF2 SRSF3 SRSF4 SRSF5 SRSF6 SRSF7 SRSF9 SSB SSBP1 SSRP1 STAU1 SUGP2 SURF6 SYNCRIP TAOK3 TARDBP TBC1D10C TBC1D31 TBL3 TCOF1 TCP1 TDRD6 TENT4B TFCP2 THOC2 THOC6 TMEM33 TOP1 TOP1MT TOP2A TOP2B TRA2A TRA2B TRIM21 TRIM27 TRIM41 TTF1 TUBA1A TUBB TUBB1 TUBB2A TUBB3 TUBB4A TUBB4B TUBB6 U2AF1 U2AF2 UBA52 UBP1 UBTF USP36 UTP11 UTP14A UTP15 UTP18 UTP20 UTP3 UTP4 UTP6 VIM WDR12 WDR3 WDR36 WDR43 WDR46 WDR74 WDR75 XAB2 XRCC5 XRCC6 XRN1 YBX1 YTHDC1 ZFR ZFX ZMYND11

Column: 41467_2019_9891_MOESM4_ESM.xls-H1299-Gene_Symbol
Caption: this study have been deposited in the Gene Expression Omnibus (GEO) under accession code GSE1**2**  Source Data
Genes (574): AARSD1 ABCE1 ABCF1 ABCF2 ACIN1 ACTA2 ACTB ACTL6A ACTN1 ACTN4 ADNP AFAP1 AFF4 AGPS AHCTF1 AHDC1 AHNAK AIFM1 AKAP8 AKAP8L ALDH18A1 ANGPTL3 ANXA2 AP2A1 AP2B1 APEH AQR ARGLU1 ARHGEF12 ARID1A ARID1B ASPDH ATAD3A ATAD3B ATP2A2 ATP5F1A ATP5F1B ATP5F1C ATP6V1A ATP6V1B2 BARD1 BCLAF1 BICRA BICRAL BLMH BRD9 BRPF3 C18orf63 C4A CAND1 CAPRIN1 CBX1 CBX3 CBX5 CCAR2 CCT3 CCT4 CCT6A CDC5L CFL1 CGN CHAF1A CHAF1B CHD1 CHD4 CHMP4B CLPX CLTC COIL CORO1C COX6B1 CPM CPSF1 CPSF2 CPSF6 CPT1A CROCC CSF2RB CSNK2A1 CTBP1 CTNND1 CWC22 CWC27 CYFIP1 DARS1 DAZAP1 DBN1 DDX1 DDX10 DDX17 DDX18 DDX19A DDX21 DDX23 DDX24 DDX31 DDX39A DDX39B DDX3X DDX3Y DDX41 DDX46 DDX47 DDX5 DDX50 DDX52 DDX54 DES DHX15 DHX16 DHX30 DHX38 DHX9 DIS3 DKC1 DMAP1 DMBT1 DNAJB6 DNAJC10 DNM2 DNTTIP2 EEF1A1 EEF2 EFTUD2 EHD4 EHMT2 EIF2AK2 EIF2S1 EIF2S2 EIF2S3B EIF4A1 EIF4A3 ELAVL1 ELK3 EML3 ENO1 EP400 EPPK1 EWSR1 EZR FARSB FBL FEN1 FIP1L1 FLNA FLNB FLOT1 FLOT2 FMNL2 FTSJ3 FUBP1 FUBP3 FUS GAPDH GATAD2A GNL3 GPT2 GSN GTF2I GTF3C1 GTF3C2 GTF3C4 GTF3C5 GTPBP4 GUF1 H2AC1 H2BC1 H2BC3 H3-4 H4C1 HADHA HCFC1 HDAC1 HLTF HNRNPA0 HNRNPA1 HNRNPA1L2 HNRNPA2B1 HNRNPA3 HNRNPAB HNRNPC HNRNPCL3 HNRNPDL HNRNPF HNRNPH1 HNRNPH2 HNRNPK HNRNPL HNRNPM HNRNPR HNRNPU HNRNPUL1 HNRNPUL2 HP1BP3 HRG HSD17B4 HSP90AA1 HSP90AB1 HSPA1A HSPA1L HSPA2 HSPA5 HSPA8 HSPA9 HSPD1 IGF2BP1 IGF2BP2 IGF2BP3 IGLL5 ILF2 ILF3 IMMT INA INTS11 INTS3 INTS4 INTS6 INTS7 IPO7 IQGAP1 ITCH JPH2 KDM2A KHDRBS1 KHSRP KIF22 KIF23 KIF4A KIFC1 KPNA1 KPNA3 KPNA4 KPNA6 KPNB1 LARP1B LARP7 LARS1 LENG8 LIMA1 LMNA LMNB1 LMNB2 LONP1 LRIF1 LRPPRC LRWD1 LUC7L3 LYZ MAGEA4 MAP4K4 MATR3 MCM2 MCM3 MCM3AP MCM4 MCM5 MCM6 MCM7 MDC1 MED12 MED14 MED16 MED23 MEN1 MIS18A MKI67 MOV10 MRE11 MSANTD3 MSH2 MSH3 MSH6 MTA1 MTA2 MTCL2 MTHFD1 MTHFD1L MTREX MYBBP1A MYEF2 MYH10 MYH11 MYH9 MYL6B MYO1A MYO1B MYO1C MYO6 NACC1 NAT10 NBN NCAPG2 NCBP1 NCKAP1 NDUFS1 NFIA NFIC NIBAN2 NIPBL NMNAT1 NOL10 NOL6 NOLC1 NOM1 NONO NOP2 NOP56 NOP58 NPEPPS NPM1 NR2C2 NT5E NUCLEOLIN NUMA1 NUP107 NUP153 NUP155 NUP160 NUP188 NUP205 NUP214 NUP85 NUP88 NUP93 NUP98 NXF1 ORC2 ORC3 ORC5 PABPC1 PABPC4 PAICS PAK4 PARP1 PASD1 PAXBP1 PCBP1 PCBP2 PCYT1A PDCD11 PDLIM7 PDS5A PDS5B PES1 PGAM5 PHB1 PHB2 PHF14 PIP PKM PLAUR PLD3 PLEC PLRG1 PNISR PNPLA6 POGZ POLA1 POLR1A POLR1G POLR2A PPIB PPP1CA PPP1R12A PRDX1 PRKDC PRPF19 PRPF31 PRPF38B PRPF4 PRPF40A PRPF6 PRPF8 PRPH PSMD2 PSMD3 PSPC1 PTBP1 PTPN12 PUF60 RACGAP1 RAD50 RALY RAN RANBP2 RANGAP1 RARS1 RB1 RB1CC1 RBBP4 RBBP5 RBM12B RBM14 RBM15 RBM25 RBM39 RBMX RECQL RFC1 RFC2 RFC5 RFX1 RIF1 RING1 RIOX1 RIPK4 RPA1 RPL11 RPL13 RPL13A RPL14 RPL15 RPL18 RPL19 RPL23 RPL23A RPL24 RPL27 RPL28 RPL29 RPL3 RPL38 RPL4 RPL7 RPL7A RPL8 RPL9 RPN1 RPS14 RPS16 RPS18 RPS2 RPS20 RPS26 RPS3 RPS8 RPS9 RSL1D1 RUFY3 RUVBL1 RUVBL2 SAFB SENP1 SENP3 SETD1A SF3A1 SF3A2 SF3A3 SF3B1 SF3B2 SF3B3 SFPQ SHMT2 SHTN1 SLC25A1 SLC25A12 SLC25A13 SLC25A3 SLC25A4 SLC25A5 SLC25A6 SMAD2 SMARCA1 SMARCA2 SMARCA4 SMARCA5 SMARCC1 SMARCC2 SMARCD1 SMARCE1 SMC1A SMC2 SMC3 SMC4 SMCHD1 SNRNP200 SNRPB SNRPD2 SNRPD3 SNU13 SNW1 SP1 SRP72 SRPRA SRRM1 SRRM2 SRSF1 SRSF10 SRSF11 SRSF3 SRSF4 SRSF6 SRSF7 SRSF9 SSBP1 STXBP4 SUGP2 SYNCRIP SYNE1 SYNM TARDBP TBC1D10C TBL3 TBR1 TCERG1 TCF20 TCOF1 TCP1 TEX10 TFCP2 TFCP2L1 TFIP11 TFRC THOC1 THOC2 TIMM50 TJP1 TKT TMEM263 TMPO TOE1 TOP1 TOP1MT TOP2A TOP2B TOR1AIP1 TRA2A TRA2B TRAP1 TRIM21 TRIM28 TRIP12 TTK TUBA1A TUBB TUBB1 TUBB2A TUBB3 TUBB4A TUBB4B TUFM U2AF1 U2AF2 UBA52 UBP1 URB1 URB2 USP39 UTP18 UTP20 VARS1 VCP VIM VRK1 WAPL WRNIP1 XAB2 XPO1 XRCC5 XRCC6 XRN2 YARS1 ZBTB43 ZC3HC1 ZCCHC8 ZFR ZMYM3 ZNF148 ZNF217 ZNF326 ZNF384 ZNF638 ZNF687 ZNF768

Column: 41467_2019_9891_MOESM4_ESM.xls-HA_IP_in_G401-Gene_Symbol
Caption: this study have been deposited in the Gene Expression Omnibus (GEO) under accession code GSE1**2**  Source Data
Genes (869): ABCE1 ACAT1 ACTA2 ACTB ACTBL2 ACTG1 ACTL6A ACTN1 ACTN2 ACTN3 ACTN4 ACTR1A ACTR1B ACTR2 ACTR3 ADD3 AFG3L2 AHCY AHNAK AHNAK2 AHSA1 AIDA AIF1L ALDH18A1 ALDOA ALDOC ALPP ALYREF AMPD2 ANXA1 ANXA11 ANXA2 ANXA6 AP1B1 AP2A1 AP2A2 AP2B1 AP2M1 API5 ARF1 ARGLU1 ARHGAP11A ARID3A ARID3B ARPC1B ARPC2 ARPC3 ARPC4 ARPC5 ARPC5L ASTE1 ATAD3A ATAD3B ATP1A1 ATP1B3 ATP5F1A ATP5F1B ATP5F1C ATP5ME ATP5MG ATP5PB ATP5PO ATP6AP1 ATP6V0A1 ATP6V0D1 ATP6V1A ATP6V1B1 ATP6V1B2 ATP6V1E1 ATP6V1H AURKAIP1 BAG2 BCAR1 BCLAF1 BICRA BRD9 BRIX1 BSG BST2 BTK BTRC BUB3 C1orf35 CACNA2D1 CACNA2D2 CALM1 CALR CAND1 CANX CAPRIN1 CAPZA1 CAPZA2 CAPZB CBX3 CCAR2 CCDC160 CCNY CCNYL1 CCT2 CCT3 CCT5 CCT6A CCT8 CD109 CD177 CD59 CDC42 CDC42EP1 CDC5L CDCA5 CDH4 CDK1 CFL1 CGN CGNL1 CHCHD3 CHD3 CHD4 CKAP4 CKB CLDND1 CLK3 CLPX CLTC CNN2 CNN3 COIL COL11A1 COL2A1 COL5A2 COPA COPB1 COPG1 CORO1A CORO1B CORO1C CORO2A CPSF1 CPSF2 CPSF6 CPSF7 CRB2 CREM CRYAB CS CSE1L CSNK1G1 CSPG4 CSRP1 CSRP2 CSTF3 CTNNA1 CTNNB1 CTNND1 CTNND2 CTPS1 CTTN CUL1 CXADR CYBRD1 CYCS CYP11A1 DARS1 DAZAP1 DBN1 DCTN2 DCTN4 DCUN1D3 DDOST DDX1 DDX17 DDX18 DDX19A DDX21 DDX39A DDX39B DDX3X DDX3Y DDX46 DDX47 DDX5 DDX50 DEK DENND2B DES DHX15 DHX30 DHX9 DIMT1 DIS3 DKC1 DLAT DLD DLST DMD DNAJA1 DNAJA3 DNMT1 DRG1 DST DSTN DYNC1H1 DYNC1LI2 DYSF EBNA1BP2 ECH1 EEF1A1 EEF1B2 EEF1D EEF1G EEF2 EFHD1 EFHD2 EFR3A EFTUD2 EID3 EIF2S1 EIF2S2 EIF2S3B EIF3A EIF3B EIF3C EIF3D EIF3F EIF3L EIF4A1 EIF4A3 EIF4G2 EIF4H ELAVL1 EMSY ENO1 EPB41L5 EPHA2 EPPK1 EPRS1 ERBIN ERI1 ERLIN1 ERLIN2 EWSR1 EXOSC10 EZR FAM169A FARP1 FARSA FAU FBL FEN1 FGF2 FGR FIP1L1 FLII FLNA FLNB FLNC FLOT1 FLOT2 FMNL2 FSCN1 FTSJ3 FUBP1 FUS FYN G3BP1 G3BP2 GANAB GAPDH GAPDHS GAR1 GAS2L1 GAS2L3 GATAD1 GATAD2B GCN1 GDI1 GDI2 GFAP GJA1 GJC1 GNA11 GNA13 GNAI1 GNAI2 GNAI3 GNAQ GNAS GNB1 GNB4 GNG12 GNL3 GOLGA7 GPC4 GPI GPNMB GPRC5A GRSF1 GSN GTF2I GTF2IRD2 GTF3C3 GTPBP4 GULP1 H1-0 H1-1 H1-10 H1-2 H1-5 H2AC1 H2AC4 H2BC1 H2BC3 H3-4 H4C1 HADHA HADHB HCFC1 HCK HDAC1 HKDC1 HMGA1 HMGA2 HNRNPA0 HNRNPA1 HNRNPA1L2 HNRNPA2B1 HNRNPA3 HNRNPAB HNRNPC HNRNPCL3 HNRNPD HNRNPDL HNRNPF HNRNPH1 HNRNPH2 HNRNPK HNRNPL HNRNPM HNRNPR HNRNPU HNRNPUL1 HP1BP3 HSD17B4 HSP90AA1 HSP90AB1 HSP90B1 HSPA1L HSPA2 HSPA4 HSPA5 HSPA8 HSPA9 HSPB1 HSPD1 HSPE1 HSPH1 HYAL2 HYCC1 IARS1 IGF2BP1 IGF2BP3 ILF2 ILF3 IMMT INA INPP5A IPO7 IQGAP1 ITGAV ITGB1 KARS1 KDM1A KHDRBS1 KHSRP KIF14 KIF23 KLHDC9 KLHL7 KPNA2 KPNB1 KRR1 KTN1 LACTB LAMP1 LARP4 LASP1 LDHA LDHB LEO1 LGALS1 LGALS3 LGALS8 LIMA1 LLPH LMNA LMO7 LONP1 LRPPRC LRRC1 LRRC59 LRRFIP1 LRRFIP2 LRWD1 LSAMP LUC7L LUC7L2 LUC7L3 LUZP1 LYAR LYN LZTS1 MACF1 MARCKSL1 MATR3 MCM3 MCM4 MCM5 MCM6 MCM7 MDH2 MEAK7 MELTF MKI67 MLEC MME MPG MPRIP MRE11 MRPS22 MRPS23 MRPS27 MRPS9 MSH2 MSH6 MSN MST1 MT-ATP6 MT-CO2 MTDH MTREX MVP MYADM MYBBP1A MYH10 MYH11 MYH14 MYH9 MYL12A MYL6 MYL6B MYO18A MYO1A MYO1C MYO5A MYO6 MYOF NACA NAP1L1 NAT10 NDUFA10 NDUFA9 NES NEXN NHP2 NIFK NOC3L NOLC1 NOM1 NONO NOP10 NOP16 NOP2 NOP56 NOP58 NPEPPS NPM1 NR2F1 NSUN2 NUCLEOLIN NUDT21 NUP93 OAT OCIAD1 OCLN OGDH OPN3 ORC2 OTX2 P2RX3 P4HA1 P4HB PA2G4 PABPC1 PACSIN3 PAF1 PALM PALM3 PALS1 PARD6A PARD6B PARP1 PAWR PCBP1 PCBP2 PCDHA13 PCNA PDHB PDIA3 PDIA6 PDLIM7 PDS5A PFKL PFN1 PGAM1 PGAM5 PHB1 PHB2 PHF12 PHGDH PICALM PKM PKP4 PLEC POLDIP3 POLR1G POP1 POU2F1 PPIA PPIB PPL PPP1CA PPP1CB PPP1CC PPP1R12A PPP1R12C PPP1R9A PPP1R9B PPP2R1A PRDX1 PRDX6 PRKDC PROCR PRORP PRPF19 PRPF40A PRPF6 PRPF8 PRPH PSMA6 PSMC2 PSMC5 PSMC6 PSMD1 PSMD11 PSMD12 PSPC1 PTBP1 PTDSS1 PTPRG PUF60 PYCR1 PYCR2 RAB10 RAB11A RAB13 RAB35 RAB7B RAC1 RACGAP1 RACK1 RAI14 RALA RAN RANBP1 RANBP2 RANGAP1 RAP1A RAP2C RARS1 RASAL3 RBBP4 RBFOX1 RBM14 RBM25 RBM3 RBM34 RBM39 RBM4 RBMX RCC1 RCC2 RCN2 RDX RECK RFC1 RFC4 RFC5 RFTN1 RHOA RNPS1 RP2 RPL10 RPL10A RPL10L RPL11 RPL12 RPL13 RPL13A RPL14 RPL15 RPL17 RPL18 RPL18A RPL19 RPL21 RPL22 RPL23 RPL23A RPL24 RPL26 RPL26L1 RPL27 RPL27A RPL28 RPL29 RPL3 RPL30 RPL31 RPL32 RPL34 RPL35 RPL35A RPL36 RPL36A RPL36AL RPL37 RPL37A RPL38 RPL4 RPL5 RPL6 RPL7 RPL7A RPL8 RPL9 RPLP0 RPLP1 RPLP2 RPN1 RPN2 RPS10 RPS11 RPS13 RPS14 RPS15 RPS15A RPS16 RPS17 RPS18 RPS19 RPS2 RPS23 RPS24 RPS25 RPS26 RPS27 RPS27L RPS3 RPS3A RPS4X RPS6 RPS7 RPS8 RPS9 RPSA RRAS RRAS2 RRBP1 RRP1B RRS1 RSL1D1 RSPRY1 RTRAF RUVBL1 RUVBL2 SALL4 SAMM50 SAP18 SARNP SART1 SCAF4 SCRIB SDC1 SDCBP SEC61A1 SERBP1 SERPINH1 SET SF1 SF3A1 SF3B1 SF3B2 SF3B3 SF3B4 SF3B6 SFPQ SFXN1 SH3BGRL2 SIPA1 SKP1 SLC16A1 SLC25A1 SLC25A10 SLC25A11 SLC25A12 SLC25A13 SLC25A22 SLC25A3 SLC25A4 SLC25A5 SLC25A6 SLC2A1 SLC3A2 SMARCA2 SMARCA4 SMARCA5 SMARCC1 SMARCD1 SMC3 SMCHD1 SNAP23 SND1 SNRNP200 SNRPA SNRPA1 SNRPB SNRPB2 SNRPD1 SNRPD3 SNRPE SNRPF SNU13 SON SORBS2 SP1 SPECC1L SPOUT1 SPTAN1 SPTB SPTBN1 SPTBN2 SQSTM1 SRC SREK1 SREK1IP1 SRP14 SRP72 SRRM2 SRSF1 SRSF10 SRSF11 SRSF2 SRSF3 SRSF4 SRSF6 SSB SSBP1 SSR1 SSR3 SSR4 SSRP1 STAG2 STOM STOML2 STX3 SVIL SYNCRIP TARDBP TCOF1 TCP1 TECR TEX10 TFPI TFRC THOC2 THRAP3 THY1 TIMM50 TJP1 TJP2 TKT TMEM237 TMEM263 TMEM33 TMOD2 TMOD3 TMPO TNPO3 TOMM22 TOMM40 TOP1 TOP1MT TOP2A TOR1AIP1 TP53BP1 TPI1 TPM1 TPM2 TPM3 TPM4 TPR TPRN TRA2B TRIM28 TRIOBP TRMT1L TUBA1A TUBA1B TUBB TUBB1 TUBB2A TUBB3 TUBB4A TUBB4B TUBB6 TUBG1 TUFM TWF1 U2AF1 U2AF2 UACA UBA52 UBAP2L UHRF1 UQCRC1 UQCRC2 USP39 USP6NL USP7 VASP VCL VCP VDAC1 VDAC2 VDAC3 VIM WAPL WDHD1 WDR1 WDR36 XPO1 XPO5 XRCC5 XRCC6 XRN2 YBX1 YES1 YTHDF2 YWHAB YWHAE YWHAG YWHAQ YWHAZ YY1 ZC3H15 ZCCHC17 ZDHHC5 ZNF185 ZNF207
